Paper: PMC12554977
Source: Rummagene, which extracts columns of genes from supplementary tables. Genes are given as human symbols even where the study used another organism, and not in the table's order.

Column: mmc1.xlsx-DIA_protein_raw-Genes
Genes (608): A1BG, A2M, ABHD14B, ABRACL, ACP1, ACTA1, ACTBL2, ACTN4, ACTR2, ACTR3, ACTR3B, ADH1C, ADH5, ADH7, ADSS2, AFM, AGL, AGR2, AGT, AHCY, AHNAK, AHNAK2, AHSG, AK1, AKR1A1, AKR1B1, AKR7A2, ALAD, ALB, ALDH16A1, ALDH1A1, ALDH1A3, ALDH1L1, ALDH3A1, ALDH7A1, ALDH9A1, ALDOA, ALDOC, AMBP, ANK3, ANXA1, ANXA11, ANXA2, ANXA3, ANXA4, ANXA5, ANXA7, AP2A1, APCS, APEH, APOA1, APOA2, APOA4, APOB, APOBEC3A, APOC3, APOD, APOE, APOF, APOH, APRT, ARF4, ARHGDIA, ARHGDIB, ARL6IP5, ARPC4, ARPC5, ASAH1, ASS1, ATAD1, ATP1A1, ATP1B1, ATP5F1A, ATP5F1B, ATP5PO, ATP6AP1, ATP6V1A, AZGP1, AZU1, B2M, B4GALT5, BAG1, BAIAP2, BCAS1, BID, BKGD, BLMH, BLVRA, BLVRB, BRWD3, C1QC, C1orf116, C3, C4A, C4BPA, C8G, C9, CAB39, CALML3, CALML5, CALR, CAND1, CANX, CAP1, CAPG, CAPN1, CAPN2, CAPNS1, CAPNS2, CAPS, CAPZA1, CAPZB, CASP7, CAST, CAT, CBR1, CCL28, CCT2, CCT3, CCT6A, CCT8, CD14, CD55, CD59, CD9, CDC42, CDH1, CEACAM7, CFB, CFH, CFHR1, CFL1, CHI3L2, CHID1, CHMP5, CKAP5, CLIC1, CLTC, CLU, CMPK1, CNDP2, COASY, COL5A3, COMT, CORO1A, CORO1B, CP, CPAMD8, CREG1, CRIP2, CRYAB, CRYZ, CSPP1, CST1, CST2, CST3, CST4, CST5, CSTB, CTNNA2, CTPS1, CTSB, CTSD, CTSG, CTSL, CTSS, CTTN, CUL7, CUTA, CXCL17, CYFIP1, CYRIB, DAG1, DBI, DCD, DCXR, DDT, DIO2, DMBT1, DMC1, DNAJB4, DNAJC3, DPP3, DPP4, DSG1, DSP, DSTN, EEF1G, EEF2, EFHD2, EIF3G, EIF4G2, EIF5A, EIF6, ELANE, EML2, ENO1, ENO3, ENOPH1, EPPK1, ERAP1, ERMP1, ERO1A, ERP29, EVPL, EZR, F2, FABP5, FASN, FBN1, FBP1, FGA, FGB, FGG, FH, FIS1, FKBP1A, FLG, FLG2, FMOD, FN1, FUCA1, G6PD, GALM, GANAB, GAPDH, GBA2, GC, GDI2, GFPT1, GFUS, GIT2, GLO1, GLOD4, GLUL, GMDS, GMPPB, GOLGB1, GOLM1, GPD1L, GPI, GPX1, GPX3, GRHPR, GRN, GSN, GSR, GSS, GSTO1, GSTP1, H4C1, HEBP2, HELZ2, HEXB, HLA-C, HNRNPA2B1, HNRNPD, HNRNPK, HNRNPU, HP, HPX, HRG, HSP90AA1, HSP90AB1, HSP90B1, HSPA13, HSPA4, HSPA4L, HSPA5, HSPA6, HSPA8, HSPA9, HSPB1, HSPG2, HTRA1, HUWE1, HYOU1, IDH1, IGFALS, IGLL1, IGLL5, IL1RN, IMPA1, IMPACT, IQGAP1, IRF8, ITIH1, ITIH2, ITIH4, JCHAIN, JPT2, JUP, KLKB1, KNG1, KPNB1, KRT1, KRT10, KRT13, KRT14, KRT15, KRT16, KRT17, KRT18, KRT19, KRT2, KRT24, KRT3, KRT4, KRT5, KRT6A, KRT7, KRT74, KRT77, KRT78, KRT8, KRT85, KRT9, KYNU, LACRT, LAMP1, LAMP2, LANCL1, LAP3, LASP1, LCN1, LCN2, LDHA, LDHB, LGALS3, LGALS3BP, LMNA, LPA, LPO, LRFN2, LRG1, LRRC26, LRRC41, LSR, LTA4H, LTF, LXN, LYPD2, LYZ, MAL2, MAP4, MAT2A, MAT2B, MDH1, MDH2, MFGE8, MGAT1, MGST2, MIF, MPO, MSLN, MT-CO2, MTAP, MTHFD1, MTPN, MUC5AC, MUC7, MUCL1, MVP, MX1, MYH14, MYH9, MYL6, NAGK, NAMPT, NANS, NAPRT, NCCRP1, NHERF1, NIBAN2, NIT2, NME3, NOL6, NPC2, NPEPPS, NPM1, NSF, NT5C2, NUCB1, NUCB2, NUDT5, OAF, OLA1, OPRPN, OR2A1, ORM1, ORM2, OTUB1, OXSR1, P4HB, PAFAH1B1, PAFAH1B2, PAICS, PAN3, PARK7, PCBP1, PCBP2, PCF11, PDCD6IP, PDIA3, PDIA6, PDLIM1, PDLIM5, PDXK, PEBP1, PEBP4, PEX1, PEX11G, PFAS, PFKL, PFN1, PGAM1, PGD, PGK1, PGLS, PGLYRP2, PGM1, PHB1, PHGDH, PIGR, PIK3CD, PIP, PKM, PLA2G2A, PLEC, PLG, PLIN3, PLOD1, PLS3, PLTP, PPA1, PPIA, PPIB, PPL, PPP1R7, PPP2R1A, PRDX1, PRDX2, PRDX4, PRDX5, PRDX6, PREP, PRKCSH, PROM1, PRPS2, PRR27, PRR4, PRSS8, PRTN3, PSAP, PSCA, PSMA1, PSMA2, PSMA4, PSMB1, PSMB10, PSMB2, PSMB9, PSMC3, PSMC6, PSMD1, PSMD3, PSMD9, PSME1, PSME2, PTPA, PYCARD, PYGB, PYGL, QSOX1, RAB10, RAB33B, RAD23B, RAN, RARRES1, RASA2, RCN1, RELCH, RHOA, RNASE4, RNASET2, RNH1, RNPEP, RNPEPL1, RPL12, RPL18, RPL22, RPL31, RPL4, RPL6, RPL7, RPLP1, RPLP2, RPN2, RPS10, RPS13, RPS18, RPS25, RPS28, RPS3A, RPS4X, RPS5, RPS6, RPS7, RPSA, RTRAF, S100A10, S100A11, S100A14, S100A16, S100A4, S100A7, S100A8, S100A9, SCGB1D1, SCGB2A1, SCRN1, SDCBP, SEC31A, SELENBP1, SERPINA1, SERPINA3, SERPINA4, SERPINB1, SERPINB5, SERPINB6, SERPINC1, SERPINF1, SERPINF2, SERPING1, SFN, SFRP1, SH3BGRL, SHMT1, SLC12A2, SLC25A20, SLC75A1, SLK, SLPI, SMR3A, SOD1, SOD2, SOD3, SPARCL1, SPRR1A, SPRR1B, SPRR2A, SPRR3, SPTAN1, STIP1, STOM, TACSTD2, TAGLN2, TALDO1, TARS2, TAX1BP3, TCN1, TCP1, TF, TFF1, TGM2, TIMP1, TKFC, TKT, TLN1, TMEM33, TPI1, TRAP1, TSPYL6, TTN, TTR, TUBA1B, TUBA4A, TUBB, TUBB4B, TUBB8, TXN, TXNDC17, TYMP, UBA1, UBE2K, UGP2, URM1, USP5, VAT1, VCAM1, VCL, VCP, VIM, VPS35, VPS4B, VTN, VWA5A, WDR1, WFDC2, WIF1, YTHDC2, YWHAB, YWHAE, YWHAG, YWHAH, YWHAQ, YWHAZ, ZG16B

Column: mmc1.xlsx-DDA_protein_raw-Gene_Symbol
Genes (355): A2M, ABCA13, ABCC4, ABHD10, ACRBP, ACTB, ACTG2, ACTN4, ACTR3, ADGRF4, ADH1B, ADH1C, ADH7, ADIRF, AGER, AGT, AHCY, AHNAK, AHSG, AK9, AKR1A1, ALB, ALDH1A1, ALDH1A3, ALDH3A1, ALDOA, ALDOC, ALOXE3, AMBP, AMY1A, ANXA1, ANXA11, ANXA2, ANXA3, ANXA4, ANXA5, APCDD1, APOA1, APOA2, APOA4, APOC3, APOD, APOH, ARF3, ARHGAP22, ARHGDIA, ARPC3, ASAP2, ASS1, ATAD2, ATP1A2, AZGP1, B2M, BMPR1A, C1QC, C3, C4A, C4BPA, CALM1, CALML3, CALU, CAP1, CAPN1, CAPN2, CAPNS1, CBR3, CCDC144A, CD14, CDC42, CDK5RAP2, CDKN2C, CENPF, CEP112, CFB, CFH, CFL1, CHD5, CHI3L2, CIT, CLIC1, CLTC, CLU, CMPK1, CNDP2, COPS4, CORO1A, CP, CRNN, CST1, CST2, CST3, CST4, CST5, CSTB, CTSB, CTSD, CTSG, CXCL17, DCD, DLC1, DMBT1, DNAH10, DNAH11, DNAH5, DNAJC3, DSCAML1, DSTN, DYNC1H1, ECPAS, EEF1A1, EEF2, EIF4A1, ENO1, ERBB2, EZR, F2, FABP5, FBP1, FBXO43, FGA, FGB, FGFR4, FGG, FLG, FZD9, GANAB, GAPDH, GAPVD1, GC, GDI2, GLOD4, GPI, GPR179, GRN, GSN, GSR, GSTA1, GSTO1, GSTP1, H2AC20, H2BC21, HEBP2, HECA, HNRNPA2B1, HOXB1, HP, HPR, HPX, HRG, HSP90AA1, HSP90AB1, HSPA1B, HSPA4, HSPA5, HSPB1, HSPBAP1, HSPG2, IDH1, IGLL5, IL1B, IL1RN, IQGAP1, ITIH2, ITIH4, JAK2, JCHAIN, JUP, KANK3, KATNAL1, KIAA1328, KIF18A, KNG1, KPNB1, KRT1, KRT10, KRT13, KRT14, KRT16, KRT19, KRT2, KRT4, KRT5, KRT6A, KRT7, KRT77, KRT8, KRT82, KRT9, LACRT, LAMC2, LCN1, LCN2, LDHA, LDHB, LGALS3, LGALS3BP, LIX1, LMNA, LPO, LRG1, LRRC37A, LRRTM2, LTF, LXN, LYZ, MAP2K6, MAP4K1, MAP4K2, MAP7D3, MCM9, MDH1, MIA3, MIF, MSLN, MTPN, MUC5AC, MUC5B, MUC7, MUCL1, MYH10, MYH14, MYL12B, MYL6, NF1, NHERF1, NHSL1, NIN, NME1, NMRAL1, NOS3, NPC2, NRIP1, NT5C3B, NUAK2, NUCB1, NUCB2, NWD1, OFD1, OPRPN, ORM1, ORM2, P4HB, PARK7, PCBP1, PCBP3, PDCD6IP, PEBP1, PFN1, PGAM1, PGAM4, PGD, PGK1, PGLS, PIGR, PIP, PKD1, PKM, PLA2G2A, PLG, PLIN4, PLS3, PLTP, PPIA, PPP1R18, PRDX1, PRDX2, PRDX5, PRDX6, PRR27, PRR4, PSAP, PSME1, PSME2, PYROXD2, RAB1A, RABEP2, RAD50, RAN, RARRES1, RBMXL3, RBPJ, RDX, RNASE4, RNASET2, RNH1, RPL29, RPLP1, RPN2, RPS2, RPS6KA2, RSBN1, S100A10, S100A11, S100A14, S100A4, S100A6, S100A8, S100A9, SCGB1D1, SCGB2A1, SELENBP1, SERPINA1, SERPINA3, SERPINB1, SERPINB5, SERPINC1, SERPING1, SFN, SFRP1, SIGIRR, SKP1, SLITRK3, SLPI, SMR3A, SMR3B, SNX12, SORD, SPRR1B, SPRR2D, SPRR3, TAGLN2, TCN1, TENM4, TF, TGM2, TKT, TMSB4X, TPI1, TPM3, TSPAN14, TTLL13, TUBA1A, TUBA3C, TUBB, TUBB4B, TUSC2, TXN, TYMP, UBA1, UBA52, UBE2J1, VTN, WDR1, WFDC2, YES1, YWHAB, YWHAE, YWHAG, YWHAQ, YWHAZ, ZFPM2, ZG16B, ZNF525, ZNF638, ZP2

Column: mmc1.xlsx-DIA_protein_filtered-Genes
Genes (568): A1BG, A2M, ABHD14B, ABRACL, ACP1, ACTA1, ACTBL2, ACTN4, ACTR2, ACTR3, ACTR3B, ADH1C, ADH5, ADH7, ADSS2, AFM, AGR2, AGT, AHCY, AHNAK, AHNAK2, AHSG, AK1, AKR1A1, AKR1B1, AKR7A2, ALAD, ALB, ALDH16A1, ALDH1A1, ALDH1A3, ALDH1L1, ALDH3A1, ALDH7A1, ALDH9A1, ALDOA, ALDOC, AMBP, ANK3, ANXA1, ANXA11, ANXA2, ANXA3, ANXA4, ANXA5, ANXA7, AP2A1, APCS, APEH, APOA1, APOA2, APOA4, APOB, APOBEC3A, APOC3, APOD, APOE, APOH, APRT, ARF4, ARHGDIA, ARHGDIB, ARL6IP5, ARPC4, ARPC5, ASAH1, ASS1, ATP1A1, ATP1B1, ATP5F1A, ATP5F1B, ATP6V1A, AZGP1, AZU1, B2M, B4GALT5, BAIAP2, BCAS1, BID, BKGD, BLMH, BLVRA, BLVRB, BRWD3, C1QC, C1orf116, C3, C4A, C4BPA, C8G, C9, CAB39, CALML3, CALML5, CALR, CANX, CAP1, CAPG, CAPN1, CAPN2, CAPNS1, CAPNS2, CAPS, CAPZA1, CAPZB, CASP7, CAST, CAT, CBR1, CCL28, CCT2, CCT3, CCT6A, CCT8, CD14, CD55, CD59, CD9, CDC42, CDH1, CEACAM7, CFB, CFH, CFHR1, CFL1, CHI3L2, CHID1, CHMP5, CKAP5, CLIC1, CLTC, CLU, CMPK1, CNDP2, COASY, COL5A3, COMT, CORO1A, CORO1B, CP, CREG1, CRIP2, CRYAB, CRYZ, CSPP1, CST1, CST2, CST3, CST4, CST5, CSTB, CTSB, CTSD, CTSG, CTSL, CTSS, CTTN, CUL7, CUTA, CXCL17, CYFIP1, CYRIB, DAG1, DBI, DCD, DCXR, DDT, DIO2, DMBT1, DMC1, DNAJB4, DNAJC3, DPP3, DPP4, DSG1, DSP, DSTN, EEF1G, EEF2, EFHD2, EIF3G, EIF5A, EIF6, ELANE, EML2, ENO1, ENO3, ENOPH1, EPPK1, ERAP1, ERMP1, ERO1A, ERP29, EVPL, EZR, F2, FABP5, FBN1, FBP1, FGA, FGB, FGG, FH, FKBP1A, FLG, FLG2, FMOD, FN1, FUCA1, G6PD, GALM, GANAB, GAPDH, GC, GDI2, GFPT1, GFUS, GIT2, GLO1, GLOD4, GLUL, GMDS, GMPPB, GOLGB1, GOLM1, GPD1L, GPI, GPX1, GPX3, GRHPR, GRN, GSN, GSR, GSS, GSTO1, GSTP1, H4C1, HEBP2, HELZ2, HEXB, HLA-C, HNRNPA2B1, HNRNPD, HNRNPK, HNRNPU, HP, HPX, HRG, HSP90AA1, HSP90AB1, HSP90B1, HSPA13, HSPA4, HSPA4L, HSPA5, HSPA6, HSPA8, HSPA9, HSPB1, HSPG2, HTRA1, HYOU1, IDH1, IGFALS, IGLL1, IGLL5, IL1RN, IMPA1, IQGAP1, IRF8, ITIH1, ITIH2, ITIH4, JCHAIN, JPT2, JUP, KLKB1, KNG1, KPNB1, KRT1, KRT10, KRT13, KRT14, KRT15, KRT16, KRT17, KRT18, KRT19, KRT2, KRT24, KRT3, KRT4, KRT5, KRT6A, KRT7, KRT74, KRT77, KRT78, KRT8, KRT85, KRT9, KYNU, LACRT, LAMP1, LAMP2, LANCL1, LAP3, LASP1, LCN1, LCN2, LDHA, LDHB, LGALS3, LGALS3BP, LMNA, LPA, LPO, LRFN2, LRG1, LRRC26, LSR, LTA4H, LTF, LXN, LYPD2, LYZ, MAL2, MAP4, MAT2A, MAT2B, MDH1, MDH2, MFGE8, MGAT1, MGST2, MIF, MPO, MSLN, MT-CO2, MTAP, MTHFD1, MTPN, MUC5AC, MUC7, MUCL1, MX1, MYH14, MYH9, MYL6, NAGK, NAMPT, NANS, NAPRT, NCCRP1, NHERF1, NIBAN2, NIT2, NME3, NPC2, NPEPPS, NPM1, NSF, NT5C2, NUCB1, NUCB2, NUDT5, OAF, OPRPN, ORM1, ORM2, OTUB1, OXSR1, P4HB, PAFAH1B1, PAFAH1B2, PAN3, PARK7, PCBP1, PCBP2, PCF11, PDCD6IP, PDIA3, PDIA6, PDLIM1, PDLIM5, PDXK, PEBP1, PEBP4, PFKL, PFN1, PGAM1, PGD, PGK1, PGLS, PGLYRP2, PGM1, PHB1, PHGDH, PIGR, PIK3CD, PIP, PKM, PLA2G2A, PLEC, PLG, PLIN3, PLOD1, PLS3, PLTP, PPA1, PPIA, PPIB, PPL, PPP1R7, PPP2R1A, PRDX1, PRDX2, PRDX4, PRDX5, PRDX6, PREP, PRKCSH, PROM1, PRPS2, PRR27, PRR4, PRSS8, PRTN3, PSAP, PSCA, PSMA1, PSMA2, PSMA4, PSMB1, PSMB10, PSMB2, PSMB9, PSMC3, PSMC6, PSMD1, PSMD3, PSMD9, PSME1, PSME2, PTPA, PYGB, PYGL, QSOX1, RAB10, RAD23B, RAN, RARRES1, RASA2, RCN1, RHOA, RNASE4, RNASET2, RNH1, RNPEP, RNPEPL1, RPL12, RPL18, RPL22, RPL31, RPL4, RPL6, RPLP1, RPLP2, RPS10, RPS13, RPS18, RPS25, RPS28, RPS3A, RPS4X, RPS5, RPS6, RPS7, RPSA, S100A10, S100A11, S100A14, S100A16, S100A4, S100A7, S100A8, S100A9, SCGB1D1, SCGB2A1, SDCBP, SEC31A, SELENBP1, SERPINA1, SERPINA3, SERPINA4, SERPINB1, SERPINB5, SERPINB6, SERPINC1, SERPINF1, SERPING1, SFN, SFRP1, SH3BGRL, SHMT1, SLC12A2, SLC25A20, SLC75A1, SLPI, SMR3A, SOD1, SOD2, SOD3, SPARCL1, SPRR1A, SPRR1B, SPRR2A, SPRR3, STIP1, STOM, TACSTD2, TAGLN2, TALDO1, TARS2, TAX1BP3, TCN1, TCP1, TF, TFF1, TGM2, TIMP1, TKFC, TKT, TMEM33, TPI1, TSPYL6, TTR, TUBA1B, TUBA4A, TUBB, TUBB4B, TUBB8, TXN, TXNDC17, TYMP, UBA1, UBE2K, UGP2, USP5, VAT1, VCAM1, VCL, VCP, VIM, VPS35, VPS4B, VTN, VWA5A, WDR1, WFDC2, YTHDC2, YWHAB, YWHAE, YWHAG, YWHAH, YWHAQ, YWHAZ, ZG16B

Column: mmc1.xlsx-DDA_protein_filtered-Gene_Symbol
Genes (190): A2M, ACTB, ACTG2, ACTN4, ACTR3, ADGRF4, ADH1B, ADH7, AGT, AHSG, AKR1A1, ALB, ALDH1A1, ALDH1A3, ALDH3A1, ALDOA, ANXA1, ANXA11, ANXA2, ANXA5, APOA1, APOA2, APOA4, APOC3, APOD, APOH, ARF3, ARHGDIA, ASAP2, AZGP1, B2M, C3, C4A, CALM1, CAP1, CAPN2, CAPNS1, CDC42, CFB, CFH, CFL1, CHI3L2, CLIC1, CLU, CNDP2, CORO1A, CP, CST1, CST2, CST3, CST4, CST5, CSTB, CTSB, CTSD, CXCL17, DCD, DLC1, DMBT1, DSTN, EEF1A1, ENO1, EZR, FABP5, FBP1, FGA, FGB, FGG, GANAB, GAPDH, GC, GPI, GSN, GSTP1, H2AC20, H2BC21, HP, HPX, HSP90AA1, HSP90AB1, HSPA1B, HSPB1, HSPG2, IDH1, IGLL5, IL1RN, ITIH2, JCHAIN, KNG1, KRT1, KRT10, KRT13, KRT14, KRT16, KRT19, KRT2, KRT4, KRT5, KRT6A, KRT7, KRT77, KRT8, KRT9, LACRT, LCN1, LCN2, LDHA, LGALS3, LGALS3BP, LMNA, LPO, LTF, LYZ, MDH1, MIF, MSLN, MUC5AC, MUC7, MUCL1, MYH14, MYL12B, MYL6, NUCB2, OPRPN, ORM1, ORM2, P4HB, PARK7, PCBP1, PEBP1, PFN1, PGD, PGK1, PIGR, PIP, PKM, PLA2G2A, PLG, PLTP, PPIA, PRDX1, PRDX2, PRDX5, PRDX6, PRR27, PRR4, PSAP, PSME1, RARRES1, RNASE4, RNH1, S100A11, S100A4, S100A6, S100A8, S100A9, SCGB1D1, SCGB2A1, SELENBP1, SERPINA1, SERPINA3, SERPINB1, SERPINC1, SERPING1, SFN, SLPI, SMR3A, SMR3B, SORD, SPRR2D, TAGLN2, TCN1, TENM4, TF, TGM2, TKT, TPI1, TUBA1A, TUBB4B, TXN, UBA52, VTN, WFDC2, YWHAB, YWHAE, YWHAG, YWHAQ, YWHAZ, ZG16B, ZNF638

Column: mmc1.xlsx-Protein_quant_assessment-Gene_Symbol
Genes (88): A2M, ALB, ALDH1A1, ALDH3A1, ALDOA, ANXA1, ANXA2, APOA1, AZGP1, B2M, C3, CLIC1, CLU, CP, CST1, CST2, CST4, DMBT1, ENO1, FABP5, FGA, FGB, FGG, GAPDH, GC, GSN, GSTP1, H4C1, HP, HPX, HSPB1, HSPG2, IGK, IGLL5, JCHAIN, KRT1, KRT10, KRT13, KRT14, KRT19, KRT4, KRT5, KRT7, KRT9, LACRT, LCN1, LCN2, LGALS3, LPO, LTF, LYZ, MIF, MSLN, MUC5AC, MUC7, OPRPN, ORM1, PEBP1, PFN1, PIGR, PIP, PKM, PLA2G2A, PLTP, PPIA, PRDX5, PRDX6, PRR27, PRR4, S100A11, S100A4, S100A8, S100A9, SCGB1D1, SCGB2A1, SELENBP1, SERPINA1, SERPINA3, SERPINB1, SERPINC1, SLPI, SMR3A, TF, TGM2, TPI1, TXN, YWHAZ, ZG16B
